Gene lists read by software from the paper's tables and supplementary files (Rummagene). Names were converted to human gene symbols, whatever the organism studied; row order is not kept.

Genes (8): C12orf57, C2, C3, C4A, C5, C6, C7, C9
Column: fpubh-13-1454085.nxml-Table_1-Number

Paper: PMC11841501
